Gene lists read by software from the paper's tables and supplementary files (Rummagene). Names were converted to human gene symbols, whatever the organism studied; row order is not kept.

Genes (24): ADAMTS4 ADAMTS5 CCL2 CDKN2A COL10A1 ERG GDF5 HDAC4 HMGB1 IL1A KPNA3 MMP13 MT-CO2 PIK3R1 PTEN SIRT1 SLC39A8 SMAD3 SMAD7 SPP1 TNF TNFRSF21 VEGFA ZC3H12A
Column: MJR-29-2-67.nxml--Target_gene
Caption: miRNAsOsteoarthritismRNA3′-UTRMMPsNSAIDSGWASHDLTGF-βRALASOX9SMAD3ADAMTS5MMP13IGFBP5VEGFKPNA3NF-κBiNOSNOHMGB1DR6TNF-αIL-8IL-6MCPIP-1IκBαSIRT1HDAC-4HIF-1αBaxBcl-2ATG3ATG14MAP1LC3ULK1GABARAPL1ATG5ATG2BLAMP2FOXO3GAS5

Genes (24): ADAMTS5 ATG14 ATG2B ATG3 ATG5 BCL2 FOXO3 GABARAPL1 HDAC4 HMGB1 HSD11B1 IGFBP5 IL6 KPNA3 LAMP2 MMP13 RALA SIRT1 SMAD3 SOX9 TNFRSF21 ULK1 VEGFA ZC3H12A
Column: MJR-29-2-67.nxml--Abbreviation

Paper: PMC7046075
